Paper: PMC11937895
Source: Rummagene, which extracts columns of genes from supplementary tables. Genes are given as human symbols even where the study used another organism, and not in the table's order.

Column: v1.xml-Table_4-Gene_s
Genes (10): TNNI3, RBM20, MYL3, DSP, TTN, MYH7, DES, LAMP2, PKP2, LMNA
